Paper: PMC11934170
Source: Rummagene, which extracts columns of genes from supplementary tables. Genes are given as human symbols even where the study used another organism, and not in the table's order.

Column: IRNF_47_2473669.nxml-Table_1-Exposure
Genes (28): DVL3 PSMB10 RPS11 SND1 NT5C3A RCN3 NUDT19 SLC25A16 AKAP8 SMIM15 PMF1 C2CD2L MRPL33 APEH HSP90AA1 LMAN2 COXFA4L2 ALDH3A2 IGF2 CORO1A ACO2 NEU1 AGAP3 SURF4 CTNND1 RASIP1 RPL31 SMPD2

Column: IRNF_47_2473669.nxml-Table_2-Exposure
Genes (16): PPTC7 NIF3L1 ERP29 NT5DC2 RDH10 FUCA1 CNPY3 CISD2 P4HA1 AKR1A1 HADHA PDIA3 PTPN9 CNOT2 TWF2 CYP27A1

Column: IRNF_A_2473669_SM9073.xlsx-Table_S2-Unnamed_1
Genes (1141): HSP90B1 AP4S1 SND1 F5 FTCD TYW1 RPS6 FMNL1 CALB1 MYCT1 SRP72 PRPF19 MXRA7 ENTPD5 ATPAF2 TTYH2 MRPS25 NUDC SCCPDH DHX36 MVD SUGT1 PTMA RPN1 UQCRC1 EIF4G3 CHCHD10 OSGEPL1 DNAJC3 NNT MIA3 SLC6A9 SLC4A5 CLMN CLEC3B HSD17B11 ERBIN FXR2 SRM SELENOW NUDCD3 ARF4 IDI1 PLIN3 CHCHD6 CD34 NEU1 PTPRC MTHFS CNOT2 DPP7 COX17 SLC25A11 SLC36A1 SLC4A4 HEBP1 RNF181 TMEM168 STOM RPL30 RAN GOLT1B PDCL3 QDPR PFN2 ADIPOR1 CLCN7 FERMT3 CHCHD4 BTNL9 RNPEP PDXK GUSB ABCC3 PRRC1 DERL2 CPSF6 NDUFAF7 ZDHHC7 ALG8 NPL ATP5PO NEDD8 TPK1 NUDT7 HADHB LAD1 SRSF4 RFTN1 TXLNA DOCK6 CUL2 WDR59 DDX46 SMPDL3A GRB2 NKIRAS2 SORBS2 FBN2 MRPL43 FMC1 RPL22 RPS3A VAMP8 BTF3L4 NCEH1 RAB27A HAGH HK1 MRC2 SLC40A1 DVL3 SLC25A30 SERPINF2 HKDC1 NIPA1 SDC2 ECI2 ANXA3 GXYLT1 FABP3 PTGES2 CYB561D2 NDUFA7 SRSF5 UBE2J1 PMF1 CTDSPL MRPL23 SRP54 BRK1 TMED10 SFTPB WDPCP HSPA12B PYGM PGS1 UBE2E1 PRDX5 ELMO1 EPHX2 SERPINH1 MGAT3 USP46 NDUFA6 MRPL28 CERS6 AP5M1 TIMP3 PCYOX1L GFPT1 NDRG2 GNPAT BTF3 TMEM243 HSCB UBXN4 SLC35A3 MIF FMO5 DDOST LARGE2 SLC25A35 MARCHF6 ETNK1 TGFB1 GATC CTTN IQGAP2 LYPLAL1 SHMT1 CKAP4 MLEC DBP MYO1B CTBP1 HNRNPD AKR1A1 GALC SLC16A10 ME3 HDDC2 TXNRD1 RPE OGFOD3 UXS1 ACAA2 FKBP11 DCPS MCRIP2 CDC50A STX16 IDH2 FMNL2 SIGMAR1 DDHD2 RDH10 TMEM176A PLXND1 KRTCAP2 HSP90AB1 ADAM17 NDUFAF8 ATP5F1D KDSR TPRN ECE1 PRTN3 NDUFB10 FSCN1 ACSS1 MYADM B4GALT1 ZFAND1 AOAH ZER1 SLC3A2 PDLIM1 ST6GALNAC2 IKBIP LARP4B RPN2 NDUFS4 RAB27B SLCO4C1 CLDN10 SRSF3 PIAS4 PCK2 ST8SIA6 HSPG2 DHODH PLBD1 MTX2 APP RPAP3 EDF1 ARHGAP31 PTK7 SLC17A3 DAD1 CORO1A RCN3 MRPL2 CTSA FABP5 ZNF706 ATPSCKMT CGREF1 DYNC1LI2 CACFD1 KCTD12 PSIP1 SLC31A1 ADPGK SLC25A22 SUB1 SRP9 GGT1 AGPAT4 NRP1 SCYL3 NAGLU PDIA4 IDH3B TULP3 GNG5 ITPRID2 CPT2 KANK3 TXNL1 ACY3 MCOLN1 SAMM50 SLC25A12 GLS KLHL22 TMEM120A RAB11FIP2 GLIPR2 CHIT1 SLC25A16 C1GALT1 DNAJC13 CTSZ DHRS4 MKLN1 PDIA6 RAB18 PTGES3 CYGB KRT18 PRPF8 TAMM41 AP5Z1 TGFB1I1 GPT SLC46A1 PNKD GGACT TPM4 HDGF CNNM4 PARN SDHB SEC23B HACL1 TNS2 PEX11G KIF1B EFHD2 NEDD4 LACTB2 IDH3A SLC22A23 GALNS NOP53 PIP4K2A PICALM ALCAM ARL13B DNAJB11 SLC15A4 SRRT ATP5F1B HPD SLC43A2 D2HGDH CNDP1 PM20D1 SWAP70 SIRT5 CYP24A1 ACVR1 SMIM15 MIA2 ANP32B SCFD1 PON2 FHIP1B SPPL2A ENDOG YWHAZ PEX7 CAPNS1 ADCK1 NUCKS1 SNAP29 FUBP1 SEPTIN7 RPS11 PXMP4 ATP5MC1 CCAR2 CYB5R3 FMNL3 RNPS1 COPE S100A10 KRT7 MYDGF DYSF ENG CYRIB EPB41L3 DTYMK MCF2L ENTPD2 COLGALT2 INPP1 HEXB MIPEP SPCS2 RRM2B FLT1 ERLIN2 FAM120A SLC18B1 MBOAT7 CLSTN1 UQCRB CPNE3 DNAJC11 CAV1 CTSW PLEKHA7 CYP51A1 CYC1 P4HA1 LMO7 CSAD FTH1 NUDT12 IVD IMMP2L CA4 EPB41L2 EHD4 LSM14A PLAU PPID YWHAG AEBP1 CD200 LAMTOR5 FHIT NT5DC2 SRSF7 SLC35F2 NDUFB3 MPP7 MTERF2 CTSH TMEM186 NDUFB6 CYP27A1 GLYR1 PEX10 REEP5 PALD1 AARS2 PITRM1 TWF2 B4GALT5 BPGM MRPL35 MYLK ACSL6 ACOT4 NIPSNAP2 LY6E CYB5A CIAO3 GLUD1 TMEM214 RRAS MTRES1 CALCRL STXBP4 AASS NDFIP1 ACAP2 PEX11A COG1 IGFBP3 PROC SLC19A1 SZT2 PDIA3 FCER1G KRT8 ARF5 NT5E ACP5 AMFR ST8SIA1 ACYP2 GRPEL1 FAR1 PEX16 ADAM22 TM9SF1 JAK1 LAP3 SLC9D1 PSMB10 MGST1 COQ8B C4B PPT2 ABHD2 NDUFA10 SEC24A CRELD2 SARAF CKAP5 QRSL1 HMGCR ACSM3 MAN2A2 TRMT11 ISOC1 PDCD4 PEX12 ANXA5 OAF SLC16A1 PTGR3 STX2 CNDP2 CASP8 FAM185A TMEM176B UAP1 SSR1 MAT2A RPS26 LBR TBCC CNPY4 GAL3ST4 RPL3 GSTO1 ME1 ACOX1 NDUFB7 DHCR7 MOCS2 FPGS SEPTIN8 SLC44A2 SLC39A8 SSR3 FHOD1 FUCA1 CHCHD2 LCP1 NDUFB2 CARD19 DNAJC1 SARS2 TACSTD2 PYROXD2 NDUFAB1 SNRPD2 DDO STK11IP AKAP1 COX16 TSTD1 WLS CEMIP2 HSD17B4 ABHD4 HPS5 IL10RB RPL31 CADM4 MESD NDUFS7 PLEKHA6 PEDS1 B3GALT6 ARHGAP18 NUDT19 CMTM8 ELAVL1 TRIM7 ABCD3 AHSA1 MTCH2 FKBP1A HYKK PDZK1IP1 CD36 LPL SEC24D CDH1 DHX29 VAMP5 SLC35D2 RELCH TALDO1 SFXN3 COX6B1 EPDR1 TMEM41A DMTN SPATS2L CD38 GSTA4 ANK3 ZZEF1 FADS2 AGO1 MYO5A MICU1 GLDC COQ7 SLC27A1 AMT SNAP47 SIPA1 MFN1 FDXR TBL2 CMC2 CD47 NME6 PTPMT1 MTMR9 SLC25A25 SUN2 MRPL34 ACBD4 NT5DC3 NDUFA5 FBXO2 SURF4 IDE RPL10A EML2 ATP9B GCLC ATAD1 FAM177A1 LUZP1 DHRS1 PIEZO1 SETD3 STT3A CTNND1 SNX14 LYPLA1 SEC23IP NDUFA12 ILF2 IL16 ACADSB NAALAD2 TATDN1 SRPK1 HOOK3 FNDC3A WWP1 ERP29 SRP68 JAGN1 HIP1 PAIP1 ZFYVE1 APEH BCKDHB ACOT8 DCTN3 EIF4A2 SRSF6 NDRG1 TPST1 ITGB2 ATP5IF1 APBB2 CYB5D2 CAPZA1 AIF1 RPL37A ACE ESAM MAPK14 TPMT ASL RBMXL1 BDH1 SDHC SDF2L1 MRS2 SLC25A17 SLC39A7 GSS SLC3A1 EIF2B1 GNB4 ACBD3 RRBP1 AIF1L STAU2 DDX23 NDUFA13 CYBC1 FASN ICAM2 ATP5MK RHOB C2CD2L DNAH12 PEX1 METTL26 NPC2 CCZ1 MIOX ACSS3 MRPL33 COMMD8 SYNJ2BP MAVS STARD5 NDUFAF5 ATG4C STAB1 TMPPE ITGA5 ALDH3A2 MTO1 HNRNPUL1 RAB6B IGF2 VMA12 SPAST CHID1 TMEM141 DPYSL2 ACO2 ACP2 PECR CTBS LRP1 NAP1L1 GUCY1B1 CPT1B VILL RASIP1 EPB41 HNRNPUL2 TRIM47 CDC42 NQO1 VDAC2 PREB GPAT3 NIBAN1 LAPTM4A PDLIM5 GOSR2 POR SNRPD3 SRSF2 CTSS ANXA2 SPTAN1 PHYHD1 KLHDC7A HSDL2 GLO1 TGM1 VPS13A DNPH1 SNX30 ARFGAP1 CD14 DTD1 CAVIN1 NDUFA9 HAAO PAM DOCK7 CAT NLN COMMD1 PANK1 PLPP3 RFFL SH3GLB2 ATP5F1A SCRN3 CGN S100A6 NECTIN1 FABP6 CBX1 INMT APOD ATP5MF PRKCA IGFBP2 BCR NDUFV2 GIMAP5 GGCT YKT6 HNRNPA1 DRG1 SCLT1 PLOD1 PPTC7 RCBTB2 ABLIM1 PEX26 SRP19 RHOG CBR1 SLC25A4 KSR1 FN3K PAICS TMEM68 DDX17 RCN1 TMEM192 TBC1D23 SCARB2 C5 ASPDH TPM2 FBXO7 TMEM109 PDK2 TMEM65 ATP5MG ANP32E PLAAT3 SCLY ADAM10 ALG3 NUBPL CSGALNACT1 CASD1 GCNT1 CMBL HNMT ATP5F1E AACS GCAT TIMM29 AMACR ATRAID COPB1 GDI2 ATP5PB STAT6 LGMN GLMP PGM1 CDHR2 CMPK2 DHRS3 LRPAP1 GSPT1 THEM6 UFM1 SGMS2 PEX13 XPNPEP1 STIP1 RFT1 RAP1GAP2 TRMU ACOX3 ELMOD2 OAT SAE1 HSP90AA1 HSD17B12 CHORDC1 CACYBP SLC33A1 AKAP8 TRA2B CTNNB1 ANGEL2 ZC3H15 HNRNPLL LPGAT1 ABHD6 TKT UQCRC2 SQLE ATP5F1C PDE2A COTL1 LYRM9 EOGT CHCHD3 NT5M CBX3 RAC2 SLC25A23 PFN1 CBS GMPR UBA5 TMEM62 NT5C3A NDUFB5 SLC27A3 ERP44 TNFRSF1A FAM8A1 PTDSS1 ALDH1B1 CP RPRD1B STXBP1 LDHA LMAN2L ANKRD46 SFXN4 ABHD14B CNN3 PEX6 HSPB1 RNF213 DDX39B LYN SLC46A3 PDK1 IMMT TMEM222 PDE12 PTPRB ACSL1 DPYSL3 AGAP3 TSPAN14 OSBPL3 GORASP2 UBIAD1 HSPA5 GSTM5 TOMM40 SF3A1 ANKRD31 INSL3 HACD2 DPYD ACSF2 S100A11 STT3B AGPS RPS2 ALDOC PI4K2B ABHD10 TCIRG1 FUCA2 TMED7 ABCC6 CPM GRAMD4 ROPN1L AAMDC VCL THBD PLD4 CNPY3 SSX2IP PSMF1 BNIP1 IDNK LAMB1 NECTIN3 PKP4 PNPLA8 LDHD SAR1B SLC2A9 TRABD GIMAP4 SLC43A3 PYCR2 KYNU RASA3 RNF114 GARS1 NDUFS6 ABCC4 ABHD3 PRXL2B HNRNPAB SET LMAN2 LAMC3 ALOX15 ENTPD4 CSK SMPD2 AHCY MGLL SLC39A11 PRDM15 ISCA2 TBXA2R TMEM179B LONP2 GALNT7 SNX6 COX4I1 UQCRQ MRPL51 TECR ANTKMT POGLUT2 ZNF207 MFN2 DHRS7B ABLIM3 PLVAP COPB2 CMC1 SLC67A1 DNAJA1 KAZN PGM3 COL1A1 NAPEPLD SGK1 PTPN9 UPB1 PEX2 ISG15 ACADVL NCKAP1L MOGS PSMB9 CTSB WDR41 ECM1 CAB39L DHDH KRIT1 BCAT2 SFT2D1 HADHA ACOT2 MTCH1 PUF60 GNAO1 MRPL17 VCAM1 GNAI2 COXFA4 UCHL1 RAB38 CD48 NMT1 GM2A LMCD1 TMX3 SRP14 POFUT2 SYPL1 ODAD3 SLC6A6 BST1 IFITM3 USO1 NDUFB9 TMEM205 COL4A1 SUCLG2 NIF3L1 COXFA4L2 DYNLL2 AFG1L NDUFA8 FARSA WWC1 ABCA5 RYK SLC7A8 CYB5R1 ATP5PD CISD2 TTC39C RHBDF2 FKBP4 GALNT1 GOT2 KDM1A BTD BSCL2 GNS TUBB2A TMED2 CBR3 EHHADH MTARC1 SMARCA2 RMDN2 PRKCH STING1 COX6C SPTBN1 CROT PACS2 ACVR1B NDUFS1 GNG2 PDS5B NDUFS8 MDH2 PDIA5 NDUFAF3 PRXL2A AP1M2 GIMAP1 CNP HNRNPA0 HTATIP2 CA1 COX5A MAP1LC3A AKR1B1 NDUFS2 GLTP SOD1 ATP2A3 GCLM HTRA1 NDUFA2 GLS2 SNRPB2 NDUFA11 ERGIC1 CNRIP1 CYP4B1 CPQ SH3BGRL2 ARFGEF1 OSBPL8 NUCLEOLIN ACSS2 MRPL15 ATP11A CHAC2 PHYH FYN BST2 NPEPL1 NIPSNAP3B DNM2 MPEG1 SLC66A2 TOMM34 MGST3 JAM3 FXYD2 HSPH1 TANC2 TGFBR3 CLEC2D CCDC6 LASP1 KDELR1 TXNRD3 COBLL1 RAB11FIP5 EHD3 TMEM116 SLC27A2 FARSB CHPT1

Column: IRNF_A_2473669_SM9073.xlsx-Table_S3-Unnamed_1
Genes (1128): TMEM176A NDUFA10 VAMP5 PI4K2B CNDP2 RAB38 PEX11G USO1 ACOT4 HYKK MAPK14 PEX11A D2HGDH ATP5F1D HK1 TSPAN14 UQCRC1 FXYD2 SFXN3 PDZK1IP1 MBOAT7 RDH10 STAU2 TPK1 CEMIP2 NDRG2 CAT SLC35F2 EIF4A2 SRRT CSGALNACT1 LGMN UBA5 STARD5 IL16 ABLIM1 CNNM4 PDIA5 ARFGEF1 UXS1 OSBPL3 FTCD SDHB ALCAM GIMAP4 PYROXD2 NDUFA6 MRS2 KSR1 SLC25A35 ATP5MG SLC39A7 ATRAID CTBP1 TATDN1 NNT PTPN9 HACD2 TMEM65 FDXR SNX6 CTSW FERMT3 SRP14 PAICS ARF5 SLC46A1 HSPA5 SRSF7 AP4S1 ABCD3 SLC35A3 CMBL COQ8B LARGE2 RAB18 ITGB2 KDM1A CNOT2 ISOC1 YWHAZ TMEM68 INPP1 CA1 PIAS4 SLC9D1 ECE1 CPM PALD1 BCAT2 DHRS1 SLC31A1 ERLIN2 MTHFS ST8SIA6 LAD1 HAAO DHODH MTMR9 EHD3 NDUFS7 NPC2 ACP2 PTPRC MYLK CNDP1 SLC46A3 DBP LY6E PLAAT3 PEX1 APBB2 CD47 EPDR1 NIPA1 SLC44A2 NDUFB5 DDHD2 AAMDC CBX1 ANXA3 RPS6 MLEC ELAVL1 SRP54 AARS2 COQ7 MTO1 AFG1L PEX2 TMEM186 GLS PEX13 SLC25A25 GLYR1 ANGEL2 RPS26 BTD RHOG RNF181 CD34 AGPS TXNRD3 YKT6 IDE ADAM17 TYW1 CD200 ARHGAP31 CLDN10 ACBD4 RAB11FIP2 JAGN1 FPGS FBXO7 GALNS TNS2 HDDC2 MCF2L CD14 AHCY DHRS4 HSD17B11 HSCB GSTA4 PLEKHA6 PIP4K2A GNPAT GNG2 RNPEP NMT1 C2CD2L CHCHD6 SLC33A1 THBD FBN2 MYO5A CPQ RRBP1 MGST1 ATP5PD GGACT ROPN1L STAT6 SEC24D PDE12 DTYMK MOCS2 NT5DC2 FAM177A1 LYN NEDD8 ALG8 SCCPDH IDH3A STT3B CD36 CARD19 APP IQGAP2 B4GALT5 GALC USP46 ACSS2 CTDSPL GSS LYPLAL1 COX4I1 SH3GLB2 CCAR2 JAK1 MTERF2 HPS5 STAB1 FAM8A1 RPL37A NIF3L1 TANC2 LARP4B HSP90B1 ADPGK TRIM7 SLC36A1 TPM2 HSPG2 RPN1 S100A10 CHID1 DOCK7 SETD3 SH3BGRL2 DHDH MYADM ASPDH ICAM2 ATP5F1C ZC3H15 ERP29 ITGA5 GOLT1B B3GALT6 LCP1 CPSF6 RPL31 FHIP1B GCLC RFTN1 TOMM34 SET CCZ1 NRP1 PSIP1 NDUFS8 MAVS SPTBN1 ADIPOR1 PPT2 PLVAP DNAJC11 SNAP47 RPL30 CHORDC1 ABCC3 APOD CUL2 ELMOD2 LBR GUCY1B1 CDC42 GLDC GORASP2 HTATIP2 NIPSNAP2 SARAF AGPAT4 ST8SIA1 GARS1 HPD PLAU SLC39A8 TMEM109 COX6C FHOD1 MYDGF CKAP4 TMEM41A SNRPD2 GALNT7 MFN2 SLC27A3 STK11IP SMIM15 COL1A1 RNF114 CHCHD3 COX6B1 FAM185A CSK TMED2 POGLUT2 CBX3 ESAM DHX36 ITPRID2 HSP90AA1 LRPAP1 IMMT NDUFAF3 PRKCA CYGB NDUFAB1 UQCRQ ADAM22 DNAJC1 PTMA SAR1B TTC39C SRSF4 SGMS2 TRMU DCPS ERBIN SLC25A17 GMPR LACTB2 PEX16 ABHD6 FAM120A GCLM TULP3 CTSA COLGALT2 PHYHD1 SDF2L1 ACOX3 PTGR3 SNRPB2 HEXB CASD1 CNPY3 RPS11 AP5Z1 PIEZO1 RPE CAVIN1 CHIT1 NUDCD3 SUCLG2 CHCHD2 ABCA5 KRT18 NECTIN1 PON2 FMC1 ZFYVE1 SLC35D2 GGT1 ADAM10 TECR PEX12 AASS ABHD14B DNAJC13 GSTO1 GLS2 HSPH1 NDUFA5 TOMM40 NDRG1 FUCA1 PKP4 SLC25A12 MCRIP2 PLBD1 PSMB10 KIF1B LAMC3 BCKDHB COG1 ISG15 NUDT12 FABP6 PECR IGFBP3 CACYBP GAL3ST4 BTF3L4 PMF1 SLC27A1 ACOX1 GPAT3 RMDN2 GLO1 PLIN3 NAP1L1 AP1M2 SPPL2A BCR MYO1B FKBP1A DPYD NKIRAS2 ACAA2 MRPL43 NEU1 TAMM41 GUSB NDUFS2 CALB1 COX5A PRDX5 ACSL1 CBS PLD4 LAPTM4A REEP5 METTL26 PM20D1 CADM4 PFN1 CISD2 KLHL22 RAN LAP3 DDX17 ATP5PO C5 SEPTIN7 TMEM141 NDUFB3 FN3K STOM ENTPD4 ACOT2 ADCK1 CYB5A RCBTB2 TMEM116 IGFBP2 MFN1 ATP9B TGM1 MDH2 TMEM192 GNS OAF ANP32E ANK3 LUZP1 UCHL1 DHRS3 UFM1 NIPSNAP3B NPEPL1 CBR3 CLCN7 SND1 HNRNPLL ACADSB TGFB1 NDUFA13 PDCD4 MIPEP BNIP1 HNRNPA1 PEDS1 SNX30 ATP5F1A SGK1 RBMXL1 BST1 NUDC PLPP3 TNFRSF1A SERPINH1 RFFL MAN2A2 SEC23B FMNL2 PRXL2B GDI2 PDLIM5 WLS KRT7 KANK3 UPB1 ACP5 SIPA1 SIGMAR1 CYBC1 CDHR2 PARN EML2 ACBD3 ARFGAP1 MRPS25 ANP32B CPT1B EPB41L3 SRSF5 TPST1 TCIRG1 MRC2 RNF213 NT5C3A SSX2IP PPID KDSR SEC23IP FYN SQLE ATP5PB MRPL28 TRMT11 SPTAN1 PRXL2A SRP9 HSPB1 ACSL6 MRPL34 RYK ANXA2 FABP3 STXBP4 LMAN2L SNX14 ATP5IF1 STXBP1 STT3A FKBP11 PEX10 TGFB1I1 AHSA1 CTNNB1 BST2 RPS3A HDGF NPL ZFAND1 IDH3B IFITM3 DHRS7B QRSL1 SRSF2 COTL1 PACS2 GSPT1 PFN2 TRA2B PEX7 DDOST GM2A AGO1 HNRNPUL1 TTYH2 MRPL23 CGREF1 PRPF19 WDR41 SUGT1 SLC6A9 TGFBR3 DCTN3 ACAP2 NDUFAF7 TMEM179B DDX46 CNPY4 BSCL2 HSD17B4 NCEH1 CTSS DDO SLC25A22 CYP27A1 SMARCA2 UBIAD1 TMEM120A NUDT7 CYB5D2 SPATS2L TMEM222 UQCRB UAP1 STIP1 FMO5 COPB1 PXMP4 ACADVL SZT2 NUBPL WWC1 SCLT1 NECTIN3 RAB27B CPNE3 PDXK FBXO2 MIA3 PDIA6 PSMB9 DOCK6 DHX29 CAB39L SFT2D1 HOOK3 SF3A1 CYRIB GNAI2 NDUFA8 PPTC7 PUF60 NDUFAF8 EHD4 SLC6A6 TMEM176B PTPMT1 LPL ODAD3 ARL13B ACY3 LDHA ATPAF2 NIBAN1 MGLL KAZN CHCHD10 ALDH3A2 MIF PITRM1 JAM3 FABP5 SLC27A2 FSCN1 CHAC2 NCKAP1L EDF1 PNPLA8 PRRC1 GRB2 NME6 SLC25A4 MTCH2 ASL PICALM ABLIM3 SCRN3 PLOD1 POFUT2 F5 CACFD1 LMAN2 NDUFA9 TMPPE SRSF3 ATP2A3 EPB41L2 CTSB NAGLU SRPK1 PTGES3 HNRNPAB PCK2 INSL3 HACL1 ABCC4 STX2 EPB41 DVL3 LAMTOR5 RAB27A CP GIMAP5 PRTN3 MTX2 ANKRD31 NLN NDUFB10 SNAP29 SRSF6 ACOT8 ANXA5 CYP4B1 OAT DYNC1LI2 LASP1 HADHB LRP1 GOSR2 CYB561D2 AKR1B1 IDH2 RELCH SLC39A11 DPP7 PSMF1 CORO1A ENG SRP68 MIA2 CALCRL SHMT1 ST6GALNAC2 SLC25A11 DNAH12 AMFR FUBP1 RRM2B AP5M1 GALNT1 EOGT SLC16A10 ATPSCKMT CD48 RPL10A NT5E MTRES1 NAPEPLD PDE2A VCAM1 HNRNPUL2 PDK2 CTTN AGAP3 PLEKHA7 TRABD UBE2J1 TMX3 TMED7 XPNPEP1 NDUFB2 RHBDF2 TUBB2A NDFIP1 GRPEL1 MYCT1 FHIT RFT1 SRP19 LSM14A PGS1 LMO7 GSTM5 DYSF ENTPD2 PYCR2 PEX26 SIRT5 TMEM62 TSTD1 OGFOD3 SCYL3 PAM DYNLL2 CNRIP1 SEPTIN8 AOAH WDR59 MRPL17 PRDM15 WWP1 NDUFB6 NQO1 IL10RB PEX6 AIF1 SLC25A30 SPAST SLC43A3 MTCH1 MOGS CIAO3 IKBIP FTH1 PANK1 GFPT1 TMEM243 SLC7A8 CTSZ PDLIM1 TRIM47 CMC2 PTPRB NUCKS1 UBE2E1 HNRNPA0 CPT2 EFHD2 LONP2 HEBP1 SLC3A2 GNB4 NDUFB9 OSGEPL1 ANKRD46 GLIPR2 AKAP1 CNN3 SARS2 SLC19A1 ABHD2 INMT HAGH MAT2A SLC18B1 PTK7 SYNJ2BP HIP1 RPL3 ABHD10 SDC2 SLC25A16 HNRNPD RPS2 SNRPD3 CMC1 GLUD1 DHCR7 SAE1 HADHA CLEC3B PHYH CYB5R1 SERPINF2 MICU1 YWHAG RHOB PLXND1 BTNL9 ETNK1 SLC40A1 SLCO4C1 SUN2 FMNL3 MRPL35 IVD BPGM CHPT1 VCL BDH1 SMPD2 KCTD12 COBLL1 SCARB2 QDPR TIMM29 ALDOC S100A11 SLC16A1 CYB5R3 ACVR1B ACYP2 ABHD3 CAV1 RASA3 MPP7 TXLNA COXFA4L2 RAB6B KRIT1 CTBS COPE VILL CYP51A1 GNG5 NEDD4 TMED10 NUDT19 ISCA2 GIMAP1 SRP72 CMPK2 ERP44 TXNL1 HKDC1 LYRM9 DNM2 KRTCAP2 SURF4 ATP5MK KRT8 COL4A1 SLC25A23 WDPCP PDK1 CD38 SLC43A2 NDUFB7 P4HA1 CGN SMPDL3A SLC67A1 MTARC1 TWF2 NDUFS4 ABHD4 DRG1 TM9SF1 GCAT PROC CROT COXFA4 ZDHHC7 ERGIC1 ME3 GATC ATP5F1B NDUFA2 MKLN1 ATP11A ATG4C TPMT IMMP2L RAC2 ZER1 DMTN KLHDC7A FLT1 UQCRC2 OSBPL8 ENTPD5 PCYOX1L FASN GLMP PTGES2 SOD1 PYGM GOT2 TKT PDIA4 SRM PTDSS1 PGM3 FCER1G KYNU CMTM8 CBR1 FMNL1 AMT RNPS1 HSP90AB1 PGM1 CLSTN1 FARSB DNPH1 RPRD1B ME1 DNAJB11 NDUFS6 TMEM168 NT5M AMACR DNAJC3 SCLY EIF4G3 ARHGAP18 TPRN MRPL15 CSAD SLC22A23 DDX39B MRPL51 SPCS2 NT5DC3 MAP1LC3A RASIP1 DTD1 SAMM50 CHCHD4 MARCHF6 LDHD ATP5F1E SLC4A4 SLC2A9 FKBP4 MGST3 TIMP3 CYC1 ANTKMT FUCA2 ACO2 VAMP8 SELENOW ACE CNP MIOX HMGCR PREB SWAP70 ECM1 COMMD8 TMEM214 SLC17A3 RRAS MPEG1 UBXN4 LAMB1 ACSS3 ACVR1 BRK1 EIF2B1 MCOLN1 POR MRPL33 NDUFAF5 HTRA1 AEBP1 PDS5B GPT SLC66A2 ENDOG NAALAD2 SSR3 STING1 LMCD1 CERS6 TACSTD2 ALOX15 IGF2 ZZEF1 MXRA7 MESD IDI1 CLMN RPAP3 ALG3 HSDL2 AACS CTNND1 PRKCH NDUFA7 RPL22 DDX23 ATP5MF SYPL1 NDUFA11 IDNK PDIA3 FXR2 STX16 NDUFA12 KDELR1 SUB1 FNDC3A CCDC6 GRAMD4 HSPA12B AKAP8 NUCLEOLIN AKR1A1 DERL2 NDUFS1 SSR1 GXYLT1 TBL2 DPYSL2 ZNF207 CLEC2D CAPNS1 GNAO1 CRELD2 EHHADH CDC50A SDHC B4GALT1 LPGAT1 CTSH GCNT1 VPS13A CA4 CASP8 BTF3 TMEM205 SFTPB THEM6 FADS2 LYPLA1 SLC15A4 SLC4A5 TBCC PDCL3 GGCT ECI2 FAR1 DNAJA1 PNKD SEC24A COMMD1 RCN1 ATAD1 ZNF706 HNMT C4B DAD1 APEH ALDH1B1 COX16 MGAT3 ACSM3 GLTP CAPZA1 TBXA2R SFXN4 CDH1 TPM4 EPHX2 RPN2 C1GALT1 COX17 S100A6 SCFD1 CYP24A1 NOP53 MRPL2 TALDO1 FARSA ACSS1 ABCC6 RAP1GAP2 RAB11FIP5 SLC3A1 MVD HSD17B12 NDUFV2 PRPF8 RCN3 ARF4 ELMO1

Column: IRNF_A_2473669_SM9073.xlsx-Table_S4-Unnamed_3
Genes (643): TUBB2A CERS6 IGFBP2 STING1 CYB5R3 ENDOG SH3GLB2 NDRG2 BTNL9 HEXB PRXL2A MYO5A TRIM7 SOD1 NKIRAS2 FTCD ZFAND1 EHHADH SLC40A1 BST2 SLC46A3 RAB6B GMPR HSPA12B PLIN3 IQGAP2 AMACR SRP9 ANXA3 RPE TMX3 CMBL SUCLG2 MRPL17 SDC2 PGM1 FMNL2 NRP1 ST8SIA1 USP46 RPS26 GFPT1 ATG4C ABCD3 THBD DYNLL2 PGM3 CROT PON2 SEC24D FCER1G CEMIP2 PTDSS1 TOMM34 FN3K PDZK1IP1 B3GALT6 MAT2A SRP54 LYN CDC42 STOM ISG15 SLC15A4 MARCHF6 WDR59 ODAD3 SEC23B SLC6A6 COL4A1 ATP5PD MDH2 TGM1 MTMR9 FUCA1 HACD2 DHRS1 ATP5F1A PLEKHA7 KLHDC7A PANK1 QDPR CTSZ CLEC2D PDIA4 ACBD3 LY6E CTSW APEH CIAO3 SIGMAR1 COPB1 NDUFAF5 GSTO1 MGLL RNPS1 ABHD3 CKAP4 F5 RAB27A SNAP29 GCAT SUN2 EIF4G3 APP PEX1 CLSTN1 ACOX3 GSTM5 TANC2 PALD1 GLTP HSD17B12 CYP24A1 RPN1 ME3 HSD17B11 PTK7 UBIAD1 CAT ANGEL2 VCAM1 GALC IFITM3 BCR HSCB C5 PEX2 CDC50A TRIM47 SETD3 TPM2 TXNL1 MTCH1 ACVR1 ST6GALNAC2 DDO COX6B1 NT5DC3 DTD1 NECTIN3 NDFIP1 REEP5 GNS SPTBN1 SNX14 IL10RB NUDT12 EHD3 GCLC HDDC2 PIEZO1 TSTD1 ALCAM HSPA5 TNS2 PEX6 CPM ZDHHC7 RAB27B FKBP1A NDUFS8 PDIA5 KYNU NDRG1 CMC1 CA4 OSBPL8 SCARB2 HNRNPLL HNRNPAB CHPT1 TCIRG1 ERGIC1 MAN2A2 TKT LMCD1 RBMXL1 EPDR1 HNRNPUL1 TPK1 POFUT2 EOGT DPP7 FNDC3A TMEM109 D2HGDH MCOLN1 ENTPD2 NT5E AIF1 SCLY KANK3 STX2 DDOST PLEKHA6 DTYMK CYB5A PECR LCP1 CTBS MIF PLAAT3 PLBD1 SLC9D1 CDH1 SH3BGRL2 POR HK1 ADAM10 ASPDH INSL3 IVD ABCC4 SMPD2 NT5M PLOD1 ATP5MF VCL RYK CAVIN1 EPB41L2 CHCHD2 MTHFS PRXL2B PRPF19 NUCLEOLIN CPQ ABHD14B AGAP3 SGK1 CLCN7 CYB5R1 XPNPEP1 EPB41L3 TXLNA RPAP3 HKDC1 SLC25A30 UBE2J1 PNKD CYBC1 HSPG2 AMFR CD47 RNPEP NPEPL1 RPS3A RAB38 NDUFA6 RFTN1 CSAD MAPK14 ACP5 MRS2 GRPEL1 CCZ1 SSR1 SLC27A3 PSMF1 DRG1 AACS ZC3H15 NDUFA8 MVD SELENOW PEX11G PITRM1 MTO1 CBS FKBP11 HSD17B4 MOCS2 SLC39A11 SARAF STX16 STARD5 TAMM41 BCAT2 MGAT3 PYCR2 SLC67A1 SLC2A9 CNRIP1 GOT2 ARHGAP31 ATPSCKMT BSCL2 MYDGF PDXK CD48 DPYSL2 CNN3 PRKCA SNRPD2 BNIP1 C2CD2L OGFOD3 SND1 ACSS1 PHYH ATPAF2 GSPT1 ENTPD4 DNPH1 SLC3A1 HPD MAP1LC3A CSK CPT2 SLC25A4 VPS13A CAPNS1 DHRS4 AGPAT4 LPGAT1 EFHD2 CYP27A1 IMMT RRM2B LPL FLT1 CAB39L CSGALNACT1 IGFBP3 GALNT7 DHODH NOP53 NIPA1 UQCRC1 NDUFB5 AASS FTH1 SNAP47 DDX17 RHBDF2 MPP7 GARS1 CBR1 MXRA7 CPNE3 RCN3 TMEM205 NDUFA2 ST8SIA6 MYADM VAMP8 WWP1 TPM4 RPL31 ECE1 GLS GGACT TTC39C AKR1B1 ABHD10 IL16 RDH10 PCK2 ATP11A PDIA6 TNFRSF1A SLC22A23 ABHD2 SLC35D2 MCF2L GAL3ST4 PM20D1 GGCT ACAA2 DAD1 SLC27A1 COX6C GNG5 CHCHD10 TACSTD2 SERPINF2 SRP72 ECI2 TPST1 KCTD12 YWHAG ABHD6 ANXA2 MFN2 CD14 ACADVL IDNK FARSB TMEM179B ISOC1 DCPS CD36 PRDM15 CHAC2 GLIPR2 MTERF2 SRP14 NDUFAF8 ADAM17 LACTB2 PAM SLC7A8 TSPAN14 THEM6 KSR1 FHOD1 BST1 PYROXD2 SRPK1 ENTPD5 NDUFB10 SAMM50 GIMAP5 TRABD RASA3 BDH1 FBN2 SNX30 FADS2 WDPCP CASP8 SFXN4 FHIT CRELD2 ACP2 SFXN3 ACOT4 MRPL51 ADPGK FMNL3 GRAMD4 SYPL1 SLC35F2 SLC44A2 ABHD4 PDK2 NUDT7 PRDX5 COTL1 ICAM2 ALOX15 PLAU DPYD EPHX2 RFFL RRBP1 NUCKS1 YWHAZ BRK1 HTRA1 OAT STAB1 SNRPB2 TMED2 EHD4 CTSH ATP9B KIF1B ADCK1 PRRC1 FAM177A1 LAMTOR5 CPT1B COX4I1 CNPY4 CMC2 MRPL2 MRPL34 QRSL1 AOAH PDCD4 HIP1 GNAO1 ITGB2 CARD19 ENG KAZN SWAP70 ITGA5 VILL RPL10A HADHA ERBIN LAP3 FMO5 GNG2 KRT18 SCCPDH SPPL2A COBLL1 ANK3 CTBP1 PCYOX1L ABLIM1 RAP1GAP2 MAVS SPCS2 GLMP ACYP2 NDUFB2 SARS2 NT5DC2 NDUFA7 MFN1 CNDP2 PRKCH OAF WLS SLC43A3 GIMAP4 ELMO1 TYW1 MRPL28 MGST1 C1GALT1 FAM185A AP1M2 SPATS2L PLXND1 RAC2 STT3A GOSR2 FHIP1B GPAT3 DYSF SCFD1 TPMT B4GALT5 TTYH2 FBXO2 PDK1 SMARCA2 GALNS EIF2B1 GLDC SLC18B1 MBOAT7 PEX7 ISCA2 IMMP2L DDX39B SDHC PDLIM1 STAT6 CLEC3B DNAJC13 B4GALT1 SGMS2 NDUFA12 MIA2 LARGE2 DOCK7 GDI2 ACSL1 PEX11A IDH2 NCKAP1L RAB11FIP2 ALDOC FSCN1 UCHL1 CD34 ACOX1 COLGALT2 STXBP4 HTATIP2 ATP2A3 MTARC1 MRPL35 SHMT1 GALNT1 PNPLA8 SNX6 TMEM176A ANXA5 HNMT DHDH UPB1 CHIT1 WWC1 APBB2 LRPAP1 HSDL2 CMTM8 PDE2A MGST3 WDR41 NAP1L1 GOLT1B SMPDL3A LASP1 VAMP5 NCEH1 LONP2 SLCO4C1 SDHB FYN PICALM SLC66A2 CBR3 SSX2IP DDX46 OSBPL3 HAGH ALG8 GCNT1 NEDD4 TMEM176B GM2A KDSR HPS5 HEBP1 PLPP3 TMEM120A CADM4 LSM14A SLC36A1 TALDO1 SLC39A8 ABCC3 NLN SFT2D1 FXYD2 SLC25A16 METTL26 ATRAID NDUFA10 PSMB9 ALDH1B1 AMT CTSB STAU2 MTX2 DHRS3 SF3A1 ARF4 CLMN PTGR3 SAE1 GSTA4 CACFD1 NAGLU

Column: IRNF_A_2473669_SM9073.xlsx-Table_S7-Unnamed_2
Genes (28): HSP90AA1 NT5C3A PMF1 SLC25A16 RCN3 PSMB10 CKAP5 ACO2 RPL31 RASIP1 CTNND1 ALDH3A2 COXFA4L2 DVL3 AGAP3 SND1 RPS11 SURF4 AKAP8 SMPD2 C2CD2L IGF2 NUDT19 CORO1A NEU1 LMAN2 MRPL33 APEH

Column: IRNF_A_2473669_SM9073.xlsx-Table_S8-Supplementary_Table_8_Result_of_BioPlex_and_String_Network_Enrichment; IRNF_A_2473669_SM9073.xlsx-Table_S9-Supplementary_Table_9_Results_of_Virtual_Docking_by_AutoDock_Vina_between_core-proteins_and_Ligands
Genes (9): C2CD2L CORO1A APEH COXFA4L2 NUDT19 CTNND1 ALDH3A2 SLC25A16 NEU1
